Paper: PMC554972
Source: Rummagene, which extracts columns of genes from supplementary tables. Genes are given as human symbols even where the study used another organism, and not in the table's order.

Column: 1471-2148-5-15.nxml--RP_GENE
Caption: type of analysis for the full set of rp promoters are tabulated in Table **1**  Ribosomal protein promoters Quality of the TATA Box Motifs, the Number of Transcription Factor-Binding Sites and the Location of AUG CodonsSAS2S3S3aS4S5S6S7S8S9S10S11S12S13S14S15S15aS16S17S18S19S20S21S23S24S25S26S27S27aS28S29S30L3L4L5L6L7L7aL8L9L10L10aL11L12L13L13aL14L15L17L18L18aL19L21L22L23L23aL24L26L27L27aL28L29L30L31L32L34L35L35aL36L36aL37L37aL38L39L40L41LP0LP1LP2
Genes (41): FAU RPL10 RPL14 RPL18 RPL21 RPL22 RPL23 RPL24 RPL26 RPL27 RPL28 RPL29 RPL32 RPL34 RPL35 RPL36 RPL37 RPL38 RPL39 RPL41 RPLP0 RPLP1 RPLP2 RPS13 RPS15 RPS15A RPS16 RPS17 RPS18 RPS19 RPS20 RPS21 RPS23 RPS24 RPS25 RPS26 RPS27 RPS28 RPS29 RPS5 UBA52
